Paper: PMC5653991
Source: Rummagene, which extracts columns of genes from supplementary tables. Genes are given as human symbols even where the study used another organism, and not in the table's order.

Column: 12864_2017_4150_MOESM2_ESM.xlsx-ED12-ED17_BJY-Official_gene_name
Caption: placed on proteins which differed significantly in abundance between the sequential sampling stages (ED 1**2**)  Differential abundance proteins between the sequential sampling stages (XLSX 99 kb)
Genes (85): EEF1B2, CAPRIN1, LGALS1, TMSB4X, CCT7, NPM1, CASQ2, CKAP4, SF3A3, HNRNPU, HSPG2, FHL1, TPM1, GATM, COL3A1, ANXA5, FERMT2, HSPA4, TGFBI, SLMAP, AFP, FUBP1, KLHL41, TAGLN, NUCLEOLIN, MYOM1, EEF2, TMOD1, MYH7B, DMD, MYL10, ACTN2, BIN1, MYL1, FREM2, RRBP1, CA2, AMPD1, MYOZ1, SPTB, RACK1, NEXN, HSP90AA1, MYH2, RPL10A, RPS15A, MYOT, TNNI2, DES, EIF4A2, FBLN1, RANBP1, MAPRE1, USP10, HNRNPM, DTNA, EIF4G1, COBL, RPS3, SERPINA1, FLNA, EEF1A1, MYOM3, PRDX6, PDHB, GAMT, GOT1, EEF1A2, CKB, NONO, COL6A1, RPLP0, JPT1, HSPA9, GNB1, APOBEC2, COL4A2, ACO2, SH3BGRL, MCM2, FKBP4, RBP4, HSPA2, LAMA4, HSPA8

Column: 12864_2017_4150_MOESM2_ESM.xlsx-ED12-ED17_Cobb-Official_gene_name
Caption: placed on proteins which differed significantly in abundance between the sequential sampling stages (ED 1**2**)  Differential abundance proteins between the sequential sampling stages (XLSX 99 kb)
Genes (90): AFP, ENO1, NNT, FHL1, ATP5F1B, CKB, SSB, ACTA1, DHX15, ALDH7A1, VDAC2, LDB3, NPM1, COL3A1, NEXN, CAVIN4, DMD, HBZ, PLS3, JPT1, MCM6, BIN1, AMPD1, TMOD1, SPTB, NID2, ACO2, ATP5ME, HNRNPAB, ETFDH, HSPB1, HSPA4, EIF4A2, RTN4, NONO, FBLN1, UQCRC2, TPM1, MDH2, FKBP4, DES, AKAP12, SERPINH1, COL20A1, PACSIN3, GATM, TMPO, APOB, MYL10, MCM4, CCT2, MCAM, NDUFS1, COL6A1, SLMAP, MYH2, FGA, TLN2, ACAA2, RPL18A, HP1BP3, DLD, KPNA2, PDCD6IP, OBSCN, PABPC1, TNNI2, KLHL41, ESD, DECR1, EEF2, TGM2, TLN1, FSCN1, FBN1, TMSB4X, HNRNPM, FH, PRELP, NUCLEOLIN, VDAC1, ACTN2, MYOM1, COL6A2, EEF1A1, LGALS1, CASQ2, PCNA, SERPINA1, LAMA4

Column: 12864_2017_4150_MOESM2_ESM.xlsx-ED17-D1_BJY-gene_name
Caption: placed on proteins which differed significantly in abundance between the sequential sampling stages (ED 1**2**)  Differential abundance proteins between the sequential sampling stages (XLSX 99 kb)
Genes (93): ACO2, CAVIN4, SLC25A4, CCT2, NDUFS1, ATP5PO, TNNT3, TUBAL3, ACTN2, LUM, ABCA8, PDIA3, BHMT, VTN, CS, XIRP1, PHB2, LDHA, PGK1, CCT5, HDLBP, CBS, ACAD9, COL14A1, NEXN, ALB, MYH9, HSPA5, FREM2, SPINK5, VIM, DYNC1H1, GOT2, MDH2, PGM1, SRL, ATP5F1B, ACSL1, SGCD, DES, DECR1, EEF1A2, IDH3A, DMD, MYH10, UQCRC1, TNNC2, UQCRC2, IMMT, FERMT2, PLG, ITIH3, MAT1A, NES, ATP2A2, PDHA1, HADHA, ATP5PD, SUCLA2, MYOZ1, TXNDC5, MYOM2, GATM, DHRS7C, GC, APOA1, ATP5PB, SDHA, PPIB, NNT, TPM2, ATP5F1A, C3, APOB, PDHB, ACADL, SERPINC1, LDB3, COPG1, A2M, AK1, CKAP4, MYBPH, ADSS1, RBFA, PDLIM3, LAMA2, GOT1, HADHB, HSP90B1, SH3GL1, FMOD, OGDH

Column: 12864_2017_4150_MOESM2_ESM.xlsx-ED17-D1_Cobb-Official_gene_name
Caption: placed on proteins which differed significantly in abundance between the sequential sampling stages (ED 1**2**)  Differential abundance proteins between the sequential sampling stages (XLSX 99 kb)
Genes (85): SERPINH1, TUBAL3, ACTN2, CAVIN4, CAVIN1, HNRNPA3, NEB, RPS24, ATP5PD, BIN1, ATP5PB, SLC25A4, ATP5ME, HADHB, CKAP4, SRL, COL6A3, TNNC2, TNNI2, HSP90B1, FN1, FBN1, ATP2A2, ACO2, GOLGA2, P4HB, VDAC2, ATP5F1B, MARCKS, IMMT, MDH2, HSPA2, ECPAS, DMD, CCT8, AK1, LAMA2, TPM1, UQCRC1, PGAM1, MYBPC2, DMGDH, HADHA, VIM, SH3GL1, APOH, MDH1, ACAD9, PDIA3, LYZ, CASQ2, WIPF1, TPM2, FH, NDUFB6, FBN3, COL14A1, TNNC1, NID1, COPA, MYOM2, OGDH, RTN4, LDB3, RPL4, PYGB, CKM, CS, RPL3, NES, APOA1, RPL24, RPS8, RPL13, GOT1, ACADL, FREM2, ADSS1, RPL32, EEF2, RPL31, ATP5F1A, RPL6, DES, FLNA

Column: 12864_2017_4150_MOESM2_ESM.xlsx-D1-D14_BJY-official_gene_name
Caption: placed on proteins which differed significantly in abundance between the sequential sampling stages (ED 1**2**)  Differential abundance proteins between the sequential sampling stages (XLSX 99 kb)
Genes (68): PGM1, COL12A1, PGK1, LMNB2, VTN, AK1, GAPDH, SYNPO2, MARCKS, CARNS1, PDIA3, EIF2S2, F2, PHKA1, ATP1A2, KNG1, A2M, PPIA, FBP2, PGAM1, VCP, SPTBN1, MYPN, BASP1, MYOZ3, LRRFIP1, TNNC1, YWHAZ, TPI1, NUCKS1, CKMT2, HK1, RCC1, MYBPC2, SPTAN1, PARK7, AHCY, APOA1, NES, BPGM, PLG, POSTN, FKBP3, CAVIN1, GC, SERPINC1, YWHAE, AHSG, P4HB, LDHA, PDIA4, PPP1R3A, TF, DBT, PHKG1, ENO2, PRDX1, ACADL, PRELP, C3, SET, MYBPH, CAP2, ETFA, PFKM, DECR1, GPI, ACAD9

Column: 12864_2017_4150_MOESM2_ESM.xlsx-D1-D14_Cobb-official_gene_name
Caption: placed on proteins which differed significantly in abundance between the sequential sampling stages (ED 1**2**)  Differential abundance proteins between the sequential sampling stages (XLSX 99 kb)
Genes (63): CKMT2, THYN1, UNC45B, BCHE, BASP1, LSM7, ARPC3, PYGB, MYBPH, PKM, YWHAE, PHKA1, RPS8, ACAD9, UAP1L1, ACADL, ATP1A2, MYOZ1, GSN, GOLGA2, GC, PHGDH, PGAM1, OXCT1, GPI, ANXA2, EFHD2, CARNS1, YWHAZ, COL4A1, GAPDH, TNNC1, PGM1, MYBPC2, TF, ILKAP, IGFN1, GLO1, HBG2, AHCY, HMGB1, COL12A1, PPIA, TPT1, FBP2, LMNB2, GLB1, ALB, PHKB, PGK1, AS3MT, NUMA1, TPI1, PARK7, SPTAN1, PDLIM5, ARHGDIB, APOH, SPTBN1, GFUS, PFKM, BHMT, LDHA

Column: 12864_2017_Article_4150.nxml--Gene_Name
Caption: with reciprocal changes occurring from D 1 to D 14 in both breeds (Table **9**)  The differentially abundant proteins and metabolites playing roles in IMFACADLAPOA1HADHAHADHBACAD9SRLLAMA2TPM2
Genes (8): MYL10, TNNI2, SERPINA1, COL3A1, TPM1, MYH2, ACO2, CASQ2

Column: 12864_2017_Article_4150.nxml--Gene_name
Caption: with reciprocal changes occurring from D 1 to D 14 in both breeds (Table **9**)  The differentially abundant proteins and metabolites playing roles in IMFACADLAPOA1HADHAHADHBACAD9SRLLAMA2TPM2
Genes (8): SRL, ACAD9, APOA1, LAMA2, HADHB, TPM2, HADHA, ACADL

Column: 12864_2017_Article_4150.nxml--Gene
Caption: with reciprocal changes occurring from D 1 to D 14 in both breeds (Table **9**)  The differentially abundant proteins and metabolites playing roles in IMFACADLAPOA1HADHAHADHBACAD9SRLLAMA2TPM2
Genes (13): PFKM, PGK1, YWHAE, TF, FBP2, GPI, GC, TPI1, YWHAZ, GAPDH, AHCY, TNNC1, PGAM1
